Paper: PMC12781470 (part 4 of 5)
Gene lists read by software from the paper's tables and supplementary files (Rummagene). Names were converted to human gene symbols, whatever the organism studied; row order is not kept.

Column: 13046_2025_3578_MOESM4_ESM.xlsx-Table_S6-Nicolas_CRC_SMC_C9
Genes (259): A2M, ACTA2, ACTB, ACTG2, ADAMTS1, ADIRF, ANAPC16, ANGPTL1, AOC3, APLP2, ARHGAP29, ATP5MK, B2M, BCAM, BTF3, BTG1, BTG2, C11orf96, C1QTNF1, CALD1, CALM2, CAV1, CAV2, CAVIN3, CCDC3, CCL2, CCL21, CCNI, CCNL1, CD151, CD9, CDKN1A, CEBPB, CEBPD, CLU, CNBP, CNN1, COL14A1, COX14, COX7C, COXFA4L2, CPE, CRIP1, CRIP2, CRISPLD2, CRYAB, CSRNP1, CSRP2, DDX3X, DDX5, DEPP1, DES, DSTN, DUSP26, EBF1, ECRG4, EEF1A1, EEF1D, EEF2, EFHD1, EGR1, EIF1, EIF4A2, EIF4G2, ELOB, ESAM, FADS3, FAU, FHL5, FKBP5, FOS, FOSB, FRZB, FTH1, FXYD1, GADD45B, GJA4, GPRC5C, GPX3, GSN, H2AZ1, H3-3A, H3-3B, HMGB1, HMGN2, HNRNPA1, HNRNPA2B1, HRH2, HSPB1, ID4, IER2, IER3, IFITM2, IFITM3, IGFBP4, IGFBP7, IL6, IRF1, ITGA7, ITM2B, JAG1, JUN, JUNB, KCNMB1, KLF2, KLF4, LBH, LDHA, LMNA, LMOD1, LPP, LTBP1, MAP1B, MAP3K7CL, MAPRE2, MCAM, MCL1, MEF2C, MFGE8, MGP, MGST3, MT-ATP6, MT-CO1, MT-CO2, MT-CO3, MT-CYB, MT-ND1, MT-ND2, MT-ND3, MT-ND4, MT1X, MT2A, MTHFD2, MYC, MYH11, MYL6, MYL9, NDFIP1, NDRG2, NET1, NFIB, NFKBIA, NIBAN1, NOP53, NOTCH3, NR2F2, NR4A1, NTRK2, NUDT4, PABPC1, PDGFA, PDK4, PHLDA2, PLAC9, PLN, PLP2, PLS3, PNRC1, PPP1R12B, PPP1R14A, PPP1R15A, PTGIR, PTK2, PTMA, PTP4A3, RCAN2, RERG, RERGL, RGS5, RPL10, RPL10A, RPL13, RPL13A, RPL14, RPL15, RPL18, RPL18A, RPL19, RPL21, RPL23A, RPL24, RPL26, RPL3, RPL30, RPL32, RPL34, RPL35A, RPL36AL, RPL37, RPL37A, RPL38, RPL41, RPL5, RPL6, RPL7, RPL7A, RPL8, RPL9, RPLP1, RPLP2, RPS10, RPS13, RPS14, RPS15, RPS16, RPS20, RPS23, RPS25, RPS26, RPS27, RPS27A, RPS28, RPS29, RPS3, RPS4X, RPS5, RPS6, RPS7, RPS8, RPS9, S100A4, S100A6, SBDS, SBSPON, SELENOM, SERTAD1, SGCA, SH3BGRL, SKP1, SLC25A4, SLC25A6, SNCG, SOD3, SORBS2, SPARCL1, SPEG, SRP14, SRSF5, STOM, SUSD5, SYNGR2, SYNM, SYNPO, SYNPO2, TAGLN, THBS1, TINAGL1, TNS1, TOB1, TOMM7, TSC22D1, TSC22D3, UBA2, VIM, YBX3, YWHAQ, ZBTB16, ZFHX3, ZFP36

Column: 13046_2025_3578_MOESM4_ESM.xlsx-Table_S6-Nicolas_CRC_CAF_C10
Genes (227): ACP1, ACTA2, ACTB, ACTG1, ACTN1, ADAM12, ADAM19, ADAMTS6, AGR2, ALDOA, ANKRD28, ANXA2, AP2S1, ARF4, ARPC2, ARSI, BAG2, BASP1, BCAT1, BGN, C11orf24, C12orf75, C5orf46, CA12, CALB2, CALD1, CALU, CAP1, CAPZB, CAVIN1, CCN1, CCN2, CD151, CDC42EP3, CDH2, CERCAM, CFL1, CHPF, CIAO2B, CKAP4, CLPP, CNN1, CNN2, COL10A1, COL11A1, COL12A1, COL1A1, COL1A2, COL3A1, COL4A2, COL5A1, COL5A2, COL6A2, COL6A3, COL7A1, COMT, COTL1, COXFA4, CREB3L1, CRYAB, CSRP1, CTHRC1, CTSB, DCBLD2, DDIT4, DPYSL3, DSG2, EEF1B2, EFEMP1, EIF4EBP1, EIF5A, ELL2, EMILIN1, ENAH, ENC1, ENO1, ENO2, FAM162A, FKBP10, FLNA, FLNB, FLNC, FN1, FNDC1, FSTL3, GAPDH, GAS1, GAS6, GJA1, GJB2, GLIPR2, GOLT1B, GREM1, GSTP1, HAS1, HDLBP, HIF1A, HSPG2, IDH2, IGFL3, IL11, IL32, ILK, INHBA, ITGA5, ITGAV, ITGB1, KDELR2, KRT8, LAGE3, LDHA, LGMN, LMAN1, LMCD1, LOX, LOXL2, LRRC59, MAGED1, MANF, MAP1B, METTL26, MICAL2, MMP14, MORF4L2, MRC2, MSN, MSRB2, MXRA5, MYDGF, MYH9, MYL6, MYL9, MZT2A, MZT2B, NDUFS5, NME1, NME4, NTM, NXN, OCIAD2, OST4, OSTC, P4HA2, P4HB, PCDH7, PDLIM3, PDLIM5, PDLIM7, PFN1, PGAM1, PGK1, PHB1, PKM, PLN, PLOD2, PLP2, PLPP4, POSTN, PPP1R14B, PRELID1, PSMD8, PTK7, PTPRN, PYCR1, RAB32, RABAC1, RAI14, RCAN1, RCN1, RCN3, RNPS1, RPL22L1, RRBP1, RTL8C, S100A10, S100A11, S100A16, S100P, SCG5, SEC61B, SEC61G, SERP1, SERPINE1, SERPINH1, SH3BGRL3, SH3PXD2A, SLC16A3, SLMAP, SLPI, SMS, SPARC, SPHK1, SPOCD1, SRPX2, SSR2, SSR3, STK38L, SULF1, SURF4, TAGLN, TAGLN2, TGFBI, TGFBR1, THBS2, TMED3, TMED9, TMSB10, TNFRSF12A, TPI1, TPM1, TPM2, TPM4, TRAPPC1, TREM1, TSPAN2, TSPO, TUBA1B, TUBB, TUBB6, TXN, TXNDC17, VCAN, VCL, VIM, VKORC1, YIF1A, ZNF469

Column: 13046_2025_3578_MOESM4_ESM.xlsx-Table_S6-Nicolas_CRC_fibroblasts_C11
Genes (264): A2M, ABCA8, ADAM28, ADAMDEC1, ADH1B, AGT, ALDH1A3, ALDH2, APLP2, APOD, ARID4B, ATF3, B2M, BCL3, BIRC3, BMP4, BMP5, BSG, BTG1, BTG2, C11orf96, C1R, C1S, C2, CCL11, CCL13, CCL2, CCNI, CCNL1, CDC42EP4, CDKN1A, CEBPB, CEBPD, CFD, CFH, CH25H, CIRBP, CNBP, CPED1, CRISPLD2, CSRNP1, CST3, CTSC, CXCL12, CXCL14, CXCR4, CYGB, DDX3X, DDX5, DNAJA1, DNAJB1, DUSP1, ECM1, EDNRB, EEF1A1, EEF1D, EFCC1, EGR1, EIF1, EIF4A3, EIF5, ELF2, EMID1, ETS2, F2R, F3, FAU, FBLN1, FCGRT, FHL1, FHL2, FOS, FOSB, FOXF1, FRZB, GADD45B, GDF15, GEM, GNG11, GPX3, GSN, H3-3B, HERPUD1, HLA-A, HLA-C, HLA-E, HNRNPA1, HNRNPA2B1, HSP90AA1, HSP90AB1, HSPA1A, HSPA1B, HSPA8, HSPB1, HSPD1, HSPE1, ICAM1, ID2, ID3, IER2, IER3, IGFBP5, IGFBP7, IL6ST, IQGAP2, IRF1, IRF8, ISCU, ITIH5, ITM2B, JCHAIN, JUN, JUNB, JUND, KDM6B, KLF10, KLF2, KLF4, LAMA4, LAPTM4A, LGALS3BP, LITAF, LMNA, LRRN4CL, LSP1, LTBP4, MAFF, MAT2A, MATN2, MCL1, MFAP4, MGLL, MT-CO1, MT-CO3, MT-CYB, MT-ND1, MT-ND2, MT-ND3, MYC, MYLIP, NAMPT, NCOA7, NEGR1, NFE2L2, NFKBIA, NFKBIZ, NNMT, NOP53, NR4A1, NSG1, PDGFRA, PDIA3, PDLIM1, PHLDA1, PITX1, PLAAT4, PLAC9, PLAT, PLPP1, PLSCR1, PLTP, PNRC1, PPP1R14A, PPP1R15A, PRNP, PROCR, PTGDS, PTGER2, RACK1, RARRES2, RBM39, RBP1, RDH10, RGS10, RHOB, RPL10, RPL10A, RPL11, RPL12, RPL13, RPL13A, RPL18, RPL19, RPL21, RPL23A, RPL24, RPL26, RPL3, RPL30, RPL31, RPL32, RPL34, RPL35A, RPL36, RPL37, RPL38, RPL4, RPL41, RPL5, RPL6, RPL7, RPL7A, RPL9, RPS11, RPS13, RPS14, RPS15, RPS15A, RPS16, RPS17, RPS23, RPS24, RPS27, RPS27A, RPS28, RPS29, RPS4X, RPS6, RPS7, RPS8, RPS9, S100A13, SCARA5, SELENOP, SERPINF1, SERTAD1, SFPQ, SGCE, SMDT1, SMPDL3A, SOCS3, SOD2, SOD3, SON, SOX6, SQSTM1, STAT3, STMN2, TCF21, TCF4, TCIM, TFPI, TIMP3, TMEM176A, TMEM176B, TMEM59, TNFAIP2, TNFSF10, TPT1, TRA2A, TRPA1, TSPAN4, TUBA1A, TXNIP, UBB, UBC, WARS1, WSB1, XBP1, YBX3, ZC3HAV1, ZFP36, ZFP36L1, ZFP36L2

Column: 13046_2025_3578_MOESM4_ESM.xlsx-Table_S6-Nicolas_CRC_low_C12
Genes (208): ACTA2, ACTB, ACTG1, ALDOA, ANXA2, ARPC2, ARPC3, ATP5F1E, ATP5MG, B2M, BGN, BTF3, C12orf57, CALD1, CALM2, CALR, CCNI, CD59, CD63, CD99, CFL1, CHCHD2, CLIC1, COMMD6, COX4I1, COX6C, COX7B, COXFA4, COXFA4L2, CST3, DSTN, DYNLL1, EEF1A1, EEF1B2, EEF1D, EEF2, EID1, EIF1, EIF3E, ELOB, ENO1, FAU, FKBP1A, FTH1, FTL, GAPDH, GSTP1, GUK1, H3-3A, HLA-A, HLA-B, HLA-C, HNRNPA1, HSPB1, IFI27, IFITM2, IFITM3, IGFBP7, IL32, ITGB1, ITM2B, LAPTM4A, LDHA, LGALS1, MGP, MYL12A, MYL12B, MYL6, MYL9, NACA, NDUFB4, NDUFS5, NPM1, OAZ1, OST4, OSTC, PABPC1, PCOLCE, PFDN5, PFN1, PHPT1, PKM, POMP, PPDPF, PPIA, PPIB, PRDX1, PRSS23, PTMA, RACK1, RBM3, RGS5, RHOA, RHOC, RPL10, RPL10A, RPL11, RPL12, RPL13, RPL13A, RPL14, RPL15, RPL18, RPL18A, RPL19, RPL21, RPL22, RPL23, RPL23A, RPL24, RPL26, RPL27, RPL27A, RPL28, RPL29, RPL3, RPL30, RPL31, RPL32, RPL34, RPL35, RPL35A, RPL36, RPL36A, RPL37, RPL37A, RPL38, RPL39, RPL4, RPL41, RPL5, RPL6, RPL7, RPL7A, RPL8, RPL9, RPLP0, RPLP1, RPLP2, RPS10, RPS11, RPS12, RPS13, RPS14, RPS15, RPS15A, RPS16, RPS17, RPS18, RPS19, RPS2, RPS20, RPS23, RPS24, RPS25, RPS26, RPS27, RPS27A, RPS28, RPS29, RPS3, RPS3A, RPS4X, RPS5, RPS6, RPS7, RPS8, RPS9, RPSA, S100A10, S100A11, S100A6, SEC61G, SELENOM, SERF2, SERPINF1, SKP1, SLC25A6, SNRPD2, SOD3, SPARC, SRP14, SSR2, SSR4, SUMO2, TAGLN, TAGLN2, THY1, TIMP1, TMA7, TMSB10, TMSB4X, TPI1, TPM1, TPM2, TPM4, TPT1, TUBA1A, TUBA1B, TUBB, UBA52, UBB, UBC, UBL5, UQCRB, UQCRQ, VIM, YBX1

Column: 13046_2025_3578_MOESM4_ESM.xlsx-Table_S6-Nicolas_CRC_SMC_C13
Genes (201): ACTA2, ACTB, ACTG1, ACTG2, ACTN1, ADH5, AHNAK2, AKAP12, ALDH1B1, ANTXR2, APLP2, ARL2, ARL6IP5, ATF3, ATP1B1, BTF3, BTG2, CALD1, CAMLG, CAP1, CBX6, CCN1, CD151, CD9, CDC42EP3, CES1, CFL1, CIRBP, CISD1, CLTA, CLU, CNN1, COX6C, COX7C, CPXM2, CRYAB, CSRP1, CTSB, DES, DMPK, DSTN, DYNC1I2, EEF1A1, EEF1D, EEF2, EGR1, EIF3D, EIF3E, EIF3G, EIF3L, EIF4A2, EIF4B, EIF4G2, ENAH, ESD, FAU, FBXO32, FERMT2, FHL1, FHL2, FHL3, FILIP1L, FLNA, FOS, FOSB, FXYD6, GADD45B, GADD45G, GBP2, GREM1, GYG1, H3-3B, HAND1, HINT1, HNRNPA1, HOPX, HSD17B6, HSPB1, HSPB7, ID2, IDH3G, IER2, IFITM3, ILK, INSR, IRF2BPL, JPH2, JUN, JUNB, KCNMA1, KCNMB1, KIF5B, LBR, LIMCH1, LMO3, LMOD1, LPP, LTBP1, MAB21L2, MAFB, MFAP4, MGP, MGST3, MRPS6, MSRB3, MT-ND3, MYH11, MYL6, MYL9, MYLK, NACA, NDUFB10, NEXN, NOP53, NPM1, NRP2, NUPR1, PALLD, PBX1, PCSK7, PDLIM3, PDLIM4, PDLIM5, PDLIM7, PERP, PGM5, PKIG, PLN, PLP2, PLS3, PPP1CB, PPP1R12B, PPP1R14A, PPP1R15A, PRUNE2, PSME1, PTMA, PTP4A3, RAB23, RAMP1, RAP1A, RBM7, RBPMS, REXO2, RGMA, RGS2, RPL10A, RPL14, RPL15, RPL17, RPL3, RPL36, RPL5, RPS10, RPS25, RPS27, RRAD, RSPO3, RTN4, SACK1D, SELENOM, SELENOW, SERPING1, SGCA, SH3BGRL, SKP1, SLC25A4, SLMAP, SMTN, SOD3, SORBS1, SPARCL1, SPEG, SRSF3, SSB, SVIL, SYF2, SYNM, SYNPO2, SYPL1, TAGLN, TCEAL2, TCEAL4, TGFB1I1, TPM1, TPM2, TSC22D1, TSPAN2, TUBA1A, TUBB, TXNIP, UBC, UBXN1, UQCRB, VAPA, WBP2, WDR1, YWHAQ, ZFP36, ZFP36L2, ZYX

Column: 13046_2025_3578_MOESM4_ESM.xlsx-Table_S6-Nicolas_CRC_low_C14
Genes (164): ADAMDEC1, ADM, ATP6V1G1, B2M, BAG3, BHLHE40, BTF3, C11orf96, CCL11, CCL2, CCNL1, CEBPB, CEBPD, CFD, CISD1, CLEC2B, COL6A1, CST3, CTSC, CTSK, CXCL1, CXCL14, CXCL2, CXCL3, DCN, DNAJB1, DUSP1, EDF1, EEF1A1, EGR1, FABP1, FHL2, FTH1, FTL, GEM, GNG11, H3-3B, HSP90AA1, HSP90AB1, HSPA1A, HSPA1B, HSPA8, HSPB1, HSPD1, HSPE1, HSPH1, ID3, IER2, IER3, IGFBP5, IGFBP7, JUN, JUNB, KLF10, LGALS1, LTBP4, MCL1, MFAP4, MT-ATP6, MT-CO1, MT-CO2, MT-CO3, MT-CYB, MT-ND1, MT-ND2, MT-ND4, NACA, NCOA7, NFIA, NFKBIA, NFKBIZ, NPC2, NR4A1, NR4A2, PDPN, PHLDA1, PHPT1, PLAAT4, PMAIP1, PNRC1, PPP1R15A, PROCR, PSME1, PTGDS, RARRES2, RGCC, RND3, RPL10, RPL11, RPL12, RPL13, RPL13A, RPL14, RPL18A, RPL19, RPL21, RPL22, RPL23A, RPL24, RPL26, RPL27A, RPL28, RPL29, RPL3, RPL30, RPL31, RPL32, RPL34, RPL35, RPL37, RPL39, RPL6, RPL7, RPL7A, RPL8, RPL9, RPLP1, RPS11, RPS12, RPS13, RPS15, RPS15A, RPS16, RPS17, RPS18, RPS19, RPS2, RPS20, RPS23, RPS24, RPS25, RPS26, RPS27A, RPS3A, RPS4X, RPS6, RPS7, RPS8, RPS9, S100A11, S100A13, S100A6, SAT1, SEC61B, SELENOM, SLC2A3, SOCS3, SOD2, SSR4, SUB1, TENT5A, TIMP1, TMEM158, TMEM176B, TMSB4X, TNFAIP3, TPM2, TPT1, TRIB1, UBA52, UQCRH, WNT2B, ZFP36, ZFP36L1

Column: 13046_2025_3578_MOESM4_ESM.xlsx-Table_S6-Nicolas_CRC_low_C15
Genes (383): ACOT7, AKR1B1, ALDH16A1, ALYREF, ANAPC11, ANLN, ANP32B, ANP32E, ARHGAP11A, ARL6IP1, ARPC5L, ASF1B, ASPM, ATAD2, ATAD3A, ATL3, ATP5MF, AURKA, AURKAIP1, AURKB, B4GALT2, BANF1, BASP1, BAZ1B, BCL2L12, BCL7C, BET1L, BIRC5, BOLA3, BUB1, BUB1B, BZW2, C11orf24, C12orf75, C1QBP, C1QTNF2, C1orf35, C21orf58, C4orf46, CALM3, CBR3, CBX1, CBX5, CCDC34, CCNA2, CCNB1, CCNB2, CCT5, CCT7, CDC20, CDC45, CDCA3, CDCA4, CDCA5, CDK1, CDK16, CDK2, CDKN2A, CDKN2C, CDKN2D, CDKN3, CDT1, CENPA, CENPE, CENPF, CENPH, CENPK, CENPM, CENPN, CENPU, CENPW, CEP15, CEP55, CHCHD2, CHEK1, CKAP2, CKAP4, CKAP5, CKLF, CKS1B, CKS2, CLN6, CLSPN, CMC2, CMSS1, CNIH4, COA1, COL7A1, COMMD4, COTL1, COX8A, CXCL5, DBF4, DBI, DBN1, DCXR, DDX39A, DEK, DEPDC1, DHFR, DIAPH3, DLGAP5, DNAJC9, DNMT1, DPM3, DTYMK, DUT, DYNC2I2, ECI1, ECT2, EEF1E1, EIF2S1, EIF4EBP1, EIF5A, ELP5, EMC9, ENO1, ENO2, ENY2, ETFB, EVA1A, EXOSC8, EXOSC9, FABP5, FBL, FEN1, FH, FOXM1, FSCN1, GALE, GGCT, GGH, GINS2, GLRX3, GMNN, GMPPB, GPSM2, GPX7, GREM1, GSPT1, GTF2A2, GTSE1, H1-1, H1-10, H2AX, H2AZ1, H2AZ2, H4C3, HAUS8, HDGF, HELLS, HINT1, HINT2, HMGB1, HMGB2, HMGB3, HMGN1, HMGN2, HMMR, HNRNPA3, HNRNPAB, ICMT, IDH2, IKBIP, IL7R, ILF2, ITGA5, ITGAE, ITGB3BP, JPT1, KIF20B, KIF22, KIF23, KIF4A, KIFC1, KMT5A, KNSTRN, KPNA2, KPNB1, LMNB1, LMNB2, LRR1, LRRC45, LSM3, LSM4, LSM5, LSM6, MAD2L1, MAD2L2, MAGOHB, MANF, MASTL, MAZ, MCM3, MCM7, MELK, MIS18A, MIS18BP1, MKI67, MND1, MPDU1, MRPL19, MRPL37, MRPL51, MRPL55, MRPL9, MRPS16, MRPS23, MT1E, MT1X, MT2A, MTX1, MXD3, MYBL2, MZT1, MZT2A, MZT2B, NAA38, NAGK, NASP, NCAPD3, NCAPG, NCAPH2, NCLN, NDC80, NME1, NME4, NQO1, NRM, NRP2, NSD2, NT5DC2, NTMT1, NUBP2, NUCKS1, NUDT1, NUDT15, NUDT21, NUF2, NUSAP1, ORC6, PAICS, PARP1, PARP2, PBK, PCLAF, PCNA, PDAP1, PDCD5, PDLIM4, PGAM1, PGM2, PGP, PHF19, PIEZO1, PIMREG, PKMYT1, PLK1, PLP2, POLD2, POLE3, POP7, PPP1R14B, PPP4C, PRADC1, PRC1, PRDX4, PRELID1, PSIP1, PSMC3, PSMC3IP, PSMD14, PSMG1, PTN, PTTG1, QDPR, RACGAP1, RAD1, RAD21, RAD51AP1, RAN, RANBP1, RCAN1, REEP4, RFC2, RFC4, RHEB, RNASEH2A, RNASEH2B, RPA1, RPA3, RPL22L1, RPL39L, RRM1, RRM2, RRP7A, SAC3D1, SAE1, SCARA3, SDF2L1, SF3B3, SGO1, SGO2, SHCBP1, SHMT2, SIVA1, SKA1, SKA2, SKA3, SLC20A1, SLC2A4RG, SLC66A2, SMC2, SMC4, SMPD4, SMS, SNRPB, SNRPD1, SNRPD3, SNRPE, SNRPF, SNRPG, SPAG5, SPC24, SPC25, SPCS3, SPDL1, SPHK1, SRPRB, SRSF1, SRSF9, STMN1, SURF4, SVIP, TACC3, TCF19, TCOF1, TEDC1, TEX30, TIMM10, TIMM17A, TK1, TMEM106C, TMEM160, TMPO, TMSB15A, TNFRSF12A, TOMM40, TOMM5, TOP2A, TPGS2, TPI1, TPRKB, TPX2, TRIM28, TRIP13, TROAP, TSFM, TUBA1B, TUBA1C, TUBB, TUBB4B, TUBB6, TUBG1, TXNL4A, TYMS, UBALD2, UBE2C, UBE2S, UBE2T, UBE2Z, UCHL1, UFD1, UHRF1, UQCC2, USP14, VMA21, VRK1, WDR54, WIZ, YIF1B, ZWILCH, ZWINT

Column: 13046_2025_3578_MOESM4_ESM.xlsx-Table_S6-Nicolas_CRC_pericyte_C16
Genes (135): A2M, ABCC9, ADAMTS1, ADAMTS4, ADAMTS9, ADGRA2, ADGRF5, ADISSP, AGR2, ANGPT2, AP2A1, APOLD1, ARHGAP15, ARHGDIB, ARPC5, ATP5F1B, AVPR1A, B3GNT2, BMP1, C1orf54, CCDC102B, CD248, CDH6, CFH, CHCHD10, CHMP5, CHN1, CLDN3, CLDN4, COL18A1, COL4A1, COL4A2, COL5A3, COX4I2, COXFA4L2, CPE, CRISPLD2, CSPG4, CTSC, CYGB, DLC1, DUSP14, EBF1, ECM2, EDNRA, EGFL6, EGFLAM, ENPEP, EPAS1, EPS8, ERRFI1, ESAM, GJA4, GMFG, GNB2, GOLPH3, GPM6B, GSN, GSTK1, GUCY1A2, GUCY1B1, HEYL, HIGD1B, ID4, IFI16, IFITM1, ITGA1, ITLN1, JAG1, KCNJ8, KLHDC8B, LAPTM4B, LHFPL6, LIPA, LOXL2, LURAP1L, LYPD1, MAGED2, MAP1B, MAP2K1, MCAM, MEF2C, MFGE8, MYO1B, NID2, NOTCH3, NR2F2, NREP, OAZ2, ODAD3, ODF2L, OLFML2A, OLFML2B, P2RY14, PCOLCE, PDGFRB, PGF, PLAC9, PLXDC1, PPA1, PPP1R14A, PPP6C, PRF1, PRKAR1A, PRRX1, PRSS23, PTP4A3, PXDN, QPRT, RAP1B, RASGRP2, REG4, RERG, RGS5, SDC2, SGCE, SMOC2, SNX6, SOD3, SPINK4, SPRY1, SPTSSA, SSRP1, STARD13, STOM, TACSTD2, TFF1, TFF3, TFPI, TMEM165, TPPP3, TSPAN15, UACA, ZBTB38, ZNF703

Column: 13046_2025_3578_MOESM4_ESM.xlsx-Table_S6-Nicolas_CRC_iCAF_C17
Genes (100): A2M, ABI3BP, ADH1B, AKAP12, ANGPTL2, BOC, C1S, C1orf21, C3, C7, CCDC80, CCL11, CFD, CHRDL1, CHRDL2, CILP, COL14A1, COL6A3, COL8A1, CST3, CTSO, CXCL12, CYBRD1, DCN, DHRS3, DPT, EFEMP1, EGR1, EGR3, ELN, FBLN1, FCGRT, FOSB, FXYD1, GADD45B, GNG11, GSN, GUCY1A1, HSPB6, IER2, IER3, IGF1, IGFBP4, IRF1, JUN, JUNB, KDM6B, KLF4, LITAF, LRP1, MAPKAP1, MFAP4, MGP, MGST1, MMP23B, NEU1, NFIA, NFIX, NFKBIA, NFKBIZ, NPC2, NPDC1, NUDT14, OGN, PBX1, PBX3, PDGFRA, PLA2G2A, PLAC9, PLK3, PLPP3, PLTP, PROS1, PTGDS, QSOX1, RARRES1, RERG, S100A13, SCPEP1, SDCBP, SELENOP, SERPINE2, SERPINF1, SFRP1, SFRP2, SHISA3, SNCA, SPARCL1, SPON1, SQSTM1, SRPX, TCF21, TNFAIP2, TNFSF10, TNXB, TSHZ2, VAMP2, WSB1, ZFP36, ZFP36L2

Column: 13046_2025_3578_MOESM4_ESM.xlsx-Table_S6-Puram_HNSCC_C2
Genes (207): ACTA2, ACTN1, ADAMTS2, AEBP1, ANGPTL2, ANTXR1, ANXA5, AQP1, ARF4, ASPN, AXL, B4GALT1, BMP1, BPGM, C12orf75, C1QTNF6, C1orf198, C5orf15, CALD1, CALU, CAV1, CAVIN3, CCL2, CD59, CDC50A, CDH11, CHN1, CLEC11A, CLIC4, CNIH4, CNN3, COL12A1, COL1A1, COL1A2, COL3A1, COL5A1, COL5A2, COL6A1, COL6A2, COL6A3, CPE, CPXM1, CRABP2, CRISPLD2, CTHRC1, CTSK, CTTN, CXCL6, CXCL8, DDAH1, DKK3, DUSP14, ECM1, EDNRA, EPAS1, F2R, F2RL2, FADS1, FAM114A1, FAP, FBN1, FBXO32, FKBP10, FKBP9, FMOD, FN1, FNDC3B, FRMD6, GBP1, GEM, GGT5, GNAI1, GOLM1, GPM6B, GREM1, H1-0, HAPLN3, HAS2, HEPH, HIF1A, HSPB1, ID1, ID3, IER3IP1, IFI27, IFIT3, IFITM1, IGFBP3, IL1R1, IL24, ILK, INHBA, ITGA1, ITGA5, ITGB1, ITGB5, ITM2C, KCTD10, KDELR3, KIAA1217, LAMP5, LGALS1, LMCD1, LOXL2, LOXL3, LTBP1, LUM, LY6E, MARCKS, MFAP2, MMP1, MMP11, MMP19, MMP3, MRPL32, MRPS24, MYH9, MYL6, MYL9, MYO1B, NPTN, NREP, P3H1, P4HA2, PDLIM3, PDLIM7, PDPN, PGM3, PHLDA1, PHLDA2, PKIG, PLAT, PLAU, PLAUR, PLOD1, PLOD2, PON2, POSTN, PPIC, PRDM1, PRSS23, PTEN, PTK7, PTS, PXDN, RAB2A, RAB31, RABAC1, RAP1B, RARRES2, RCN1, RCN3, REEP3, RGS3, RHOC, RIN2, RRBP1, RSU1, S100A16, SDC4, SEC23A, SEC31A, SELENOM, SERPINE1, SERPINH1, SGCB, SGIP1, SLC39A6, SMIM3, SNAI2, SPARC, SPHK1, SPON2, SRPX2, STARD13, STC1, STEAP1, STEAP2, SULF1, SULF2, TAGLN, TCEAL9, TDO2, TGFBI, THBS2, THY1, TMEM263, TMEM45A, TNC, TNFAIP6, TNFRSF12A, TNFRSF21, TNFRSF6B, TPM1, TPM2, TPM4, TRIB2, TSKU, TWIST1, TWIST2, TWSG1, UBD, VCL, VMP1, WIPI1, WNT5A, YIF1A

Column: 13046_2025_3578_MOESM4_ESM.xlsx-Table_S6-Puram_HNSCC_C3
Genes (234): A2M, ABCA6, ABCA8, ABI3BP, ABLIM1, ACVR2A, ADAM33, ADAMTS1, ADH1B, ADH5, ADIRF, AGT, AKAP12, AKR1C3, ALDH1A1, ALDH2, ANG, ANGPTL1, APOD, APP, ARHGAP10, ASS1, BCL6, BDH2, BMP4, BRD2, BTF3, BTG2, C3, C7, CAB39L, CALCOCO1, CAPN6, CBLB, CCDC80, CCN1, CCN2, CCN5, CD302, CD34, CDC42EP4, CDKN1A, CDO1, CEBPD, CFD, CFH, CHRDL1, CILP, CLU, COL14A1, COL15A1, CPED1, CPQ, CRTAP, CST3, CTSF, CXCL12, CXCL14, CYBRD1, CYP27A1, DDAH2, DDIT3, DDX39B, DHRS3, DPT, EBF1, EBF2, ECHDC2, EDNRB, EFEMP1, EGFR, EIF1B, ENPP2, EPB41L2, ESD, F10, FAM13C, FAXDC2, FBLN1, FBLN2, FBLN5, FCGRT, FGF7, FGL2, FHL1, FIBIN, FMO2, FOS, FOSB, FOXO3, FXYD6, GABARAPL1, GADD45B, GALNT16, GAS6, GPC3, GPNMB, GPX3, GSN, GSTM2, GSTM5, HSD17B11, HSPA1B, HSPB6, HSPB8, IER2, IGF1, IGFBP5, IGFBP6, IL11RA, IL6ST, INMT, IQCN, ITIH5, ITM2A, ITM2B, JADE1, JUN, JUNB, KLF4, LAMA2, LAMB2, LDAF1, LEPR, LGALS3, LHFPL6, LRP1, LTBP4, MAMDC2, MAP1LC3C, MATN2, MFAP4, MFAP5, MGP, MGST1, MOB3B, MT1A, MT1E, MT1M, MT1X, MTUS1, MYC, MYOC, NDRG2, NFIA, NFIB, NFKBIZ, NID1, NPDC1, NR4A1, NT5E, NTRK2, NXF1, OGN, OLFML3, PCDHGC3, PDGFD, PDGFRA, PDGFRL, PDK4, PI16, PID1, PLA2G2A, PLAC9, PLAGL1, PLBD1, PLPP1, PLPP3, PLSCR4, PLTP, PODN, PPP1R10, PPP1R15A, PRELP, PRNP, PROS1, PTGDS, RAMP2, RARRES1, RASD1, RBMS3, RECK, RNASE4, RND3, RPL10A, RPL13A, RPL14, RPL22, RPS4Y1, SAMHD1, SCARA5, SCPEP1, SDC2, SELENBP1, SELENOP, SERINC1, SERPINA3, SESN1, SFRP1, SGCE, SLC19A2, SLC40A1, SLIT3, SLPI, SMOC2, SOCS3, SOD3, SPARCL1, SPART, SPTBN1, SRPX, STOM, SYNPO2, TCEA3, TFPI, TGFBR2, TGFBR3, THBS4, TIMP3, TMEM176A, TMT1A, TNFAIP2, TNS2, TNXB, TPPP3, TRIP10, VAT1, VEGFD, VIM, VIT, ZBTB16, ZFAND5, ZFP36, ZNF460

Column: 13046_2025_3578_MOESM4_ESM.xlsx-Table_S6-Qian_PanCancer_C7_MYH11_myofibroblast
Genes (40): ACTA2, ACTG2, ADIRF, BCAM, C12orf75, CASQ2, CAV1, CAV2, CNN1, CRIP2, CRYAB, CSRP1, CSRP2, DSTN, ECRG4, FHL5, FLNA, KCNA5, KCNMB1, LMOD1, MCAM, MYH11, MYL9, MYLK, NRGN, NTRK2, NTRK3, PLN, PPP1R14A, PTP4A3, RCAN2, RERGL, SH3BGRL, SNCG, SORBS2, TAGLN, TINAGL1, TPM1, TPM2, TSC22D1

Column: 13046_2025_3578_MOESM4_ESM.xlsx-Table_S6-Qian_PanCancer_C8_RGS5_pericytes
Genes (38): ADAP2, ADGRF5, ANGPT2, APOLD1, ARHGAP15, ARHGDIB, CCDC102B, CD36, CDH6, COL18A1, COL4A1, COL4A2, COL5A3, COX4I2, COXFA4L2, EPS8, ESAM, FAM162B, GJA4, GJC1, GUCY1A2, HIGD1B, IGFBP7, ITGA1, KCNJ8, LHFPL6, MCAM, MEF2C, MYO1B, NOTCH3, NR2F2, PDGFRB, PLXDC1, PPP1R14A, RGS5, SEPTIN4, TINAGL1, UACA

Column: 13046_2025_3578_MOESM4_ESM.xlsx-Table_S6-Qian_PanCancer_C9_CFD_adipogenic
Genes (40): ADH1B, APOD, C1R, CCDC80, CCN5, CFD, CLU, CXCL12, DCN, DPT, EFEMP1, FBLN1, FBLN2, FBLN5, FBN1, FSTL1, GPC3, GPNMB, GPX3, GSN, IGFBP6, ITM2A, LTBP4, LUM, MFAP4, MFAP5, MGP, MGST1, PCOLCE2, PI16, PLAC9, PLPP3, PRELP, S100A4, SERPINF1, SFRP1, SFRP2, SRPX, SVEP1, TNXB

Column: 13046_2025_3578_MOESM4_ESM.xlsx-Table_S6-Qian_PanCancer_C10_COMP_CAF
Genes (40): AEBP1, ANTXR1, BGN, CDH11, COL10A1, COL11A1, COL12A1, COL1A1, COL1A2, COL3A1, COL5A1, COL5A2, COL6A3, COL8A1, COMP, CTHRC1, CTSB, CTSK, FAP, FN1, GJB2, HOPX, INHBA, MMP11, MMP14, MXRA5, P4HB, PLAU, POSTN, RAB31, RCN3, SERPINH1, SFRP2, SFRP4, SPARC, SULF1, TGFBI, THBS2, THY1, VCAN

Column: 13046_2025_3578_MOESM4_ESM.xlsx-Table_S6-Qian_PanCancer_C11_SERPINE1_CAF
Genes (40): ABL2, ALDH1A3, ANGPTL4, ANKRD28, APOE, ATF3, C3, CCDC80, CCN1, CFI, CLDN1, COL1A1, COL1A2, COL3A1, CPXM1, CRABP2, DCBLD2, DES, EGFL6, ERRFI1, IGF1, IGFBP2, KLF6, KRT8, LXN, MEST, MT1E, NFATC2, NNMT, OSR1, PTGDS, PTGIS, RARRES1, RGS4, SAT1, SERINC5, SERPINE1, SLC12A8, SPARC, WT1

Column: 13046_2025_3578_MOESM4_ESM.xlsx-Table_S6-Wong_PRAD_cribriform_c13_0_SMC
Genes (23): ARHGDIB, BGN, CALD1, COX4I2, COXFA4L2, CST3, EPHX1, FXYD6, GAS6, IFITM3, IGFBP2, LGALS3BP, LHFPL6, MT-CO3, MT-ND1, MT-ND2, MT-ND3, NOTCH3, PDGFRB, PPIB, RGS5, SEPTIN7, SPARC

Column: 13046_2025_3578_MOESM4_ESM.xlsx-Table_S6-Wong_PRAD_cribriform_c13_1_SMC
Genes (32): ATF3, BTG2, CDKN1A, DNAJB1, DNAJB4, DUSP1, DYNLL1, EGR1, FOS, HERPUD1, HSP90AA1, HSPA1A, HSPA1B, HSPA8, HSPB1, IER2, JUN, JUNB, MAFF, MT1A, MTHFD2, NR4A1, PHLDA1, PPP1R15A, RASL11A, RGS16, RHOB, SERPINH1, SERTAD1, TUBA1A, UBB, ZFAND5

Column: 13046_2025_3578_MOESM4_ESM.xlsx-Table_S6-Wong_PRAD_cribriform_c13_2_SMC
Genes (76): ACTA2, ACTN1, ACTN4, ADIRF, ANAPC16, AOC3, ARPC1A, ATP5PO, BCAM, CAV1, CAVIN3, CCDC107, CCDC3, CNN1, COX5B, COX7C, COXFA4, CPM, CRIP1, CRIP2, CSRP1, CSRP2, DSTN, FKBP5, FLNA, FRZB, GPRC5C, GUK1, HCFC1R1, HES4, HOPX, HSPB8, LBH, LMOD1, LTBP1, MAP3K20, MAPRE2, MCAM, MGST3, MSRB3, MT-CO1, MT-CYB, MT-ND5, MUSTN1, MYH11, MYL6, MYL9, MYLK, NET1, NUDT4, PCP4, PFN1, PHLDA2, PLN, PTP4A3, RAMP1, RERGL, RGCC, ROCK1, SELENOM, SELENOW, SOD3, SORBS2, SPARCL1, SYNE2, TAGLN, TBC1D1, TMEM38B, TPM1, TPM2, UQCR11, UQCRB, UTRN, WDR1, WFDC1, ZYX

Column: 13046_2025_3578_MOESM4_ESM.xlsx-Table_S6-Wong_PRAD_cribriform_c13_3_SMC
Genes (169): A2M, ADAMTS1, ADAMTS4, AEBP1, AKAP12, ANKRD10, ARIH1, ARL6IP1, ASXL1, ATF3, BCL3, BHLHE40, BPTF, BRD2, C1S, CAMK2N1, CAPNS1, CCL2, CCNL1, CD81, CDK2AP1, CDKN1A, CEBPB, CEBPD, CHD1, CHSY1, CLEC3B, CLIC4, COL18A1, COL1A1, COL1A2, COL3A1, COL4A1, COL4A2, COL6A2, COL6A3, CRISPLD2, CSNK1E, CSRNP1, CTSL, DCN, DDX21, DDX3X, DDX5, DNAJA1, EDNRB, EGR1, EIF4A1, EIF4A3, EIF4G2, EIF5, ELOC, EMP1, EPAS1, ETS2, FOSB, FOSL2, FSTL1, FUS, GEM, GNAI2, GNAS, GNB1, GUCY1A2, H1-10, H2AX, H2AZ1, HES1, HGF, HIF1A, HLA-E, HNRNPAB, HNRNPD, HNRNPL, HNRNPU, HOOK2, ICAM1, ID3, ID4, IER2, IER3, IER5, IER5L, IFI16, IGFBP4, IL6ST, ING1, IRF1, JUNB, JUND, KLF10, KLF9, LAPTM4B, LDHA, LITAF, LTBP4, MAP1B, MAP1LC3B, MARCKS, MCL1, MIDN, MT2A, MXRA7, MYADM, NAMPT, NCK2, NCOA7, NFE2L2, NFIL3, NFKBIA, NFKBIZ, NHERF2, NID1, NOLC1, NR2F2, NR4A1, NR4A2, NR4A3, NRARP, NUCLEOLIN, NUFIP2, PABPN1, PLK2, PLSCR1, PMEPA1, PNRC1, PPP1R10, PPP1R15A, RBBP6, RHOQ, RND3, RRAS, RSRP1, SAMHD1, SERPING1, SERTAD1, SET, SFPQ, SLC2A3, SLC38A2, SOCS3, SOD2, SOX4, SPTBN1, SRRM2, SSTR2, STEAP4, SYNPO2, TGFB1, THBS1, TIMP1, TIMP2, TLE5, TMEM176A, TMSB10, TOP1, TRIM28, TUBA1B, TUBA1C, TUBB4B, UBE2S, UGCG, VASN, WTAP, YBX3, YWHAG, ZFP36, ZFP36L1, ZFP36L2

Column: 13046_2025_3578_MOESM4_ESM.xlsx-Table_S6-Wong_PRAD_cribriform_c13_4_SMC
Genes (24): CEBPD, CPE, FAU, GSTM1, HLA-C, IGFBP6, MGP, MICOS10, MRGPRF, PPDPF, RAMP1, RASD1, RPL10A, RPL13, RPL21, RPL26, RPL3, RPL5, RPS23, RPS25, RPS7, RPS9, SEPTIN7, SSR3

Column: 13046_2025_3578_MOESM4_ESM.xlsx-Table_S6-Wong_PRAD_cribriform_c13_5_SMC
Genes (129): ANXA1, ARF6, ARHGDIB, ARHGEF1, BCAS2, BTG1, CACYBP, CCDC59, CCNH, CD2, CD37, CD3E, CD52, CD53, CD55, CD69, CD74, CD83, CHD2, CHMP1B, CORO1A, COTL1, CREM, CXCR4, CYBA, CYTIP, DDX3Y, DNAJB1, DUSP2, EEF1B2, ELF1, EML4, EVL, EZR, FAM177A1, FKBP4, FOXP1, FXYD5, GABARAPL1, HLA-B, HLA-DPA1, HLA-DPB1, HLA-DRB1, HLA-E, HMGB2, HSP90AA1, HSPA8, HSPD1, HSPE1, HSPH1, ID2, IDS, IER5, IL2RG, IL32, IL7R, JUND, KLF6, LAPTM5, LCP1, LEPROTL1, LRRFIP1, LSP1, MBNL1, MKNK2, NR4A2, PDCD4, PLAAT4, PPP1R2, PTPRC, PTPRCAP, RAC2, REL, RGCC, RGS1, RGS2, RHOH, RPL13, RPL13A, RPL18A, RPL28, RPL30, RPL39, RPLP1, RPLP2, RPS12, RPS14, RPS15A, RPS19, RPS2, RPS20, RPS21, RPS27, RPS27A, RPS28, RPS29, RPS3, RPSA, S100A10, SAMSN1, SARAF, SAT1, SELENOK, SH3BGRL3, SKIL, SLBP, SMAP2, SMCHD1, SPOCK2, SRGN, SRSF5, SRSF7, STIP1, STK17A, STK17B, STK4, TAGAP, TGFB1, TNFAIP3, TPM3, TUBA4A, UBA52, UBC, UBE2S, YPEL5, ZC3HAV1, ZFAND2A, ZFP36L2, ZNF331

Column: 13046_2025_3578_MOESM4_ESM.xlsx-Table_S6-Wong_PRAD_cribriform_c13_6_SMC
Genes (176): ACAN, ACTA2, ACTB, ACTG1, ACTG2, ACTN1, ADIRF, AK1, ANXA2, ANXA4, AQP1, ARL6IP5, BCAM, C1QTNF2, CALM1, CALM2, CALM3, CAMK2G, CARHSP1, CASQ2, CAVIN3, CCDC107, CCDC3, CCN1, CCN2, CCPG1, CD151, CD82, CD9, CDH13, CIAO2B, CLU, CNN1, COXFA4, CRIP1, CRIP2, CRYAB, CSDC2, CSRP1, DBI, DKK3, DMPK, DSTN, DYNLT1, EDIL3, EID1, EMD, EMP2, EMP3, FABP3, FDFT1, FDPS, FHL1, FIBIN, FLNA, FN1, GADD45B, GPNMB, GPRC5C, GSTM1, HADH, HCFC1R1, HOXB2, HSPB6, HSPB7, HSPB8, ID1, IGSF8, ILK, ISLR, ITGA8, ITIH3, KAZALD1, KCNAB1, KCNMA1, KCNMB1, LDOC1, LGALS1, LGALS3, LIMCH1, LIMS2, LMNA, LMOD1, LPP, LTBP1, MCAM, MFAP4, MFGE8, MGP, MGST3, MICOS10, MOB2, MSRB3, MT1E, MT1M, MT1X, MYH11, MYL6, MYL9, NBPF14, NDFIP1, NET1, NEXN, NINJ1, NNMT, NOL3, NPNT, NTRK2, NUPR1, OST4, P2RX1, PABIR1, PCP4, PDLIM3, PDLIM5, PDLIM7, PFKP, PFN1, PHYH, PKM, PLN, PLP2, PLS3, PPDPF, PPP1R14A, PPP1R3C, PRDX1, PRPH, PTGIR, PTN, PTP4A1, RAB13, RALY, RAMP1, RASL12, RERGL, RHOA, S100A10, S100A11, S100A6, SBSPON, SELENOM, SEPTIN7, SERPINI1, SGCA, SLC25A4, SLC38A1, SMIM10, SMTN, SNCG, SOD3, SORBS2, SORT1, SPARCL1, SPEG, SPRYD3, STK38L, SULF1, SUSD5, SVIL, SYNM, TAGLN, TBC1D1, TGM2, TMEM14A, TMEM181, TNC, TPM1, TPM2, TSC22D3, TSPO, VIM, WDR1, YWHAH, ZFHX3, ZFYVE21

Column: 13046_2025_3578_MOESM4_ESM.xlsx-Table_S6-Wong_PRAD_cribriform_c13_7_SMC
Genes (277): ABCC4, ABHD12, ACAA1, ACP3, ACSL3, AGR2, AGTRAP, AHCY, AKR1A1, ALDH1A3, ALKBH7, ANP32A, ANXA3, AP1M2, APH1A, APRT, ARFGAP3, ARFIP2, ARG2, ARRDC1, ATP2C1, ATP5IF1, ATP5MC2, ATP6V0B, ATP6V0E2, ATP6V1G1, AZGP1, BACE2, BNIP3, CANT1, CCDC186, CCNG1, CD24, CDH1, CENPX, CERS4, CIAO2A, CIB1, CKB, CLDN3, CLDN4, CLDN7, CMPK1, CNDP2, COPG1, COPZ1, CORO1B, COX16, COX5A, CRACR2B, CREB3L1, CREB3L4, CSGALNACT1, CTNND1, CXADR, CYB561, CYB5A, DAP3, DBI, DCXR, DDT, DHCR24, DHRS7, DNAJC4, DNPH1, DSP, EBPL, EEF1A1, EEF1G, EFNA1, EHF, EIF2AK1, EIF4G1, ELAPOR1, ELF3, ENOSF1, ENTPD5, EPCAM, EPHX2, ERG, ERGIC1, ERP29, F3, FAAH, FAM177A1, FBP1, FLNB, FOLH1, FOXA1, FOXP1, FXYD3, GCC2, GCSH, GFPT1, GLMP, GLO1, GMDS, GMPR, GNL3, GOLM1, GTF3C6, H1-2, H2AJ, HDAC1, HDLBP, HEBP2, HINT1, HMG20B, HMGN1, HOMER2, HOXA10, HOXB13, HPN, IDH1, IDH2, IFNGR2, IMP3, JAGN1, KCNN4, KLK2, KLK3, KLK4, KRT18, KRT19, KRT8, KRTCAP3, LAMTOR1, LAMTOR2, LRRC26, LYPLA1, LYPLA2, MAP3K13, MARCKSL1, MBOAT2, MCCC2, MEAF6, MESP1, METTL9, MGST2, MLEC, MLPH, MPC2, MRPL12, MRPL41, MRPL52, MRPL57, MRPS33, MSMB, MTHFD2L, MTX2, MYDGF, MYO6, MZT2A, NAAA, NANS, NDRG1, NDUFA7, NDUFV2, NECTIN2, NEDD4L, NHERF1, NKX3-1, NME4, NMRAL1, NPDC1, NPY, NT5DC1, NUCB2, NUPR1, OCIAD2, ODC1, P4HB, PAPSS1, PCBD1, PDCD4, PDE9A, PDIA3, PDLIM5, PERP, PET100, PEX2, PGM3, PIM3, PLA2G2A, PLPP1, PLPP5, PPCS, PPDPF, PPP1R1B, PPP3CA, PRAC1, PRR13, PRSS8, PTGR1, PTRHD1, RAB11A, RAB25, RAB3B, RAB4A, RASSF7, RBM47, RDH11, REXO2, RGS10, RHPN2, RNASET2, RPL11, RPL18, RPL28, RPL31, RPL36, RPL41, RPL7A, RPLP1, RPS15, RPS18, RPS28, RPS29, SAT1, SC5D, SEC11C, SELENOH, SERF2, SERINC2, SERP1, SFN, SFT2D1, SLC25A37, SLC39A6, SLC39A7, SLC44A4, SLC45A3, SMCO4, SMIM14, SMS, SNRPN, SORD, SPDEF, SPG21, SPINT1, SPINT2, SPOCK1, STEAP1, STEAP2, SYNGR2, TACSTD2, TALDO1, TAOK3, TCEA3, TFF3, TIMM13, TM7SF2, TMED3, TMEM134, TMEM141, TMEM14B, TMEM205, TMEM87A, TMPRSS2, TNFSF10, TPD52, TRPM4, TSPAN1, TSPAN13, TSPAN8, TSTD1, TTC3, TUSC3, TXNDC12, UFC1, UGDH, UQCR10, UQCRQ, VAMP8, WBP1, XBP1, ZG16B
